Source: Rummagene, which extracts columns of genes from supplementary tables. Genes are given as human symbols even where the study used another organism, and not in the table's order.

Genes (726): ADIPOQ IL7R OXT MTOR VTN HCAR2 GNB4 ADCY4 VIP MAPK1 CDK2 RET PDE4A PRL POPDC2 FSHR RELB AKT3 ITGA3 PIK3AP1 TNRC6C FGFR3 ADCYAP1R1 PRKCB FGF1 TCL1A HCN4 DDIT4 TAB1 PRKAG3 RAMP2 TUBB2B F2R CHRM2 LPAR2 RGS19 CAB39L GJD2 GPHB5 PPP2R2A PDE6A ATF6B ITGB8 HMGCR RAB8A FZD6 TRAF6 BCL2 PCK1 CACNA1C ATP2A2 RAP1A AGO1 CACNA1B EGFR IL6 ACOX3 LPAR3 SLC9A1 PRKCQ GNAO1 PHF11 ITGA2B TNNI3 PRKCA SLC8A1 HSP90AA1 TRADD EDNRA RPTOR TNRC6A ITGA5 GNAZ ITGB7 BDNF AFDN IFNAR1 AGO2 FLT1 CRTC2 EEA1 SOCS3 RGS1 GRIA1 NR4A1 ADCY7 EDN2 IKBKE NOS3 TUBB4A RRAS ABCC4 SCD FOXO3 CD19 RGS4 RAMP1 PRKG1 INSR EDN1 EP300 CRHR1 LIPE CCND2 KCNJ11 PRKAA2 VEGFC GNB1 POPDC1 SREBF1 APPL1 RBL2 GPR119 NRTN GNB2 INS LEPR PLCB3 CGA PPP3R1 CALM2 NTF4 RGS14 CCND3 NLK CLTC FGF21 PTCH1 CACNA1D IFNB1 RGS5 KCNJ3 KCNB1 PPP2R3B PKN2 CREB3L2 PDGFC PRKCD AP2A1 MTCP1 GHR IL1A ATP1B2 ITGB5 RPS6 GJA8 IL6R KDR CNGB1 CACNA1A ADCY8 PLD2 ATP1B3 PIK3R1 ITGA4 CDK4 TCF7 CTNNB1 AGO4 ERBB3 ATP2B3 CASQ2 SGK1 GRIA2 PPP2CB GNB5 EGF RYR1 PPP2R1A VEGFD EPHB2 GNAL RGS17 FGFR2 NPR1 ITPR3 TUBB3 PPP2R5E PSPN GJB6 THEM4 ELAVL1 TNRC6B ARAP3 IRS4 BRAF CACNB1 PPP1R12A RPS6KB2 SGK3 LHCGR FOS LPAR1 CALR PPP2R5A ADRB3 DRD5 IGF2 PAK1 MAGI1 AKT1 PRKCZ ADCY10 CLEC3B GRIN1 LAMC1 CAMK4 ADCY1 IGF1 CDKN1A PRKG2 PPARA ADRA1D GJA3 GRK4 ADRB1 PDGFB FBP1 CNGA4 ATP2A1 IL1R1 G6PC2 FKBP1A PTGER3 VEGFB ADIPOR1 PDE6G RGS6 PPP2R5B ADORA2A PRKAR2A ERBB2 CREB3L1 RGS2 G6PC1 KCNK2 ACACA STRADB ROCK2 ITGA9 PRKACA TUBA3C PDE3B MYB GNG5 CACNA1S NFKBIB PLCE1 DPP4 PIK3R6 IL3RA WNT5A CACNA1F CFTR NFKB1 GNG7 IL2RB FLT3 NTRK2 MDM2 RPS6KB1 EPOR DRD2 SIRT1 IL3 EDN3 KIT RAPGEF3 TEK PPP1R1B FZD3 CASQ1 SCD5 RAC1 ITGA2 ITPR1 RIPK1 KRAS CSF3 GJB2 THBS1 PLN TUBA1C BMAL1 CSF1 CHRM4 IRS2 YWHAH FOXO1 GNG10 ATF2 FZD2 XYLT2 CCNE1 MET PFKFB3 PFKP ITGA10 CHRM5 MC2R PFKM RGS16 IL4R PPP2R2D GRK5 CALM3 ROCK1 TUBB2A RAB11B GJC2 CAB39 PRKD1 PPP3CB ITGAV RAB5A FFAR2 PRKAA1 VAV1 STRADA SFN PDGFRA HNF4A CEBPA SYK CDH13 GLI1 FLT3LG VEGFA JAK3 FXYD1 LAMA5 GJB1 PIK3R3 GJA4 CRH PRKAR1B GNG12 TUBA1B MYL9 TRAF2 STIM2 EREG TIAM1 LAMB2 GJA9 PRKAR2B TSHR MYD88 NGF NRAS CREB3 NPPA PIK3CB ADCY2 YWHAZ PPP2R2C KLF15 GGH HHIP FBP2 RGS18 NFATC1 FASN MYC ALB IFNAR2 AGRP CREBBP FN1 ANGPT1 RXRA EIF4EBP1 TNF SOX9 PRKACB GNAT2 GNG4 YWHAQ PCK2 TUBB4B LAMC2 RRAS2 MAP2K1 LAMA2 OSM SLC2A4 EEF2K ANGPT4 RYR2 IGH PIK3CA TBK1 LEF1 GNAI3 GNAS GNG13 STAT3 ITGA8 OXTR PPP2CA PFKFB1 PRLR PLCB2 GJB5 RAP1B PPP2R5D HSP90B1 BCL2L1 RAB10 PRKAR1A ITGA11 POMC CSF3R PPP2R2B PTPN1 ATP2B1 GCG PRKCG GSK3B LEP GRIA4 PIK3R2 HSP90AB1 AREG SSTR1 SPHK1 MAPK3 IL4 KCNJ5 TCF7L2 CREB3L3 LAMB1 CSF1R G6PC3 RAC2 STK11 PKN3 CASP9 GJA1 ORAI1 LAMC3 GNA11 RAB4A HTR6 LPAR5 CNGA2 MME GNAI1 HGF PPP2R5C PTPN11 TUBA4A JAK1 PKIB GIP LPAR4 IRS1 RHEB ITGB1 RGS7 PTGER2 EIF4B PFKFB4 RAPGEF4 GRIA3 EIF4E GNG3 ADIPOR2 PKN1 MLST8 RORC CDC37 GNGT1 IBSP GIPR CNGA1 GJA5 ULK1 CDK6 TGFA PDE6B HCAR1 DNM2 ITGA1 PFKL PGF AKT2 GRIN2C AP2B1 SST MOV10 ITPR2 CCNA1 AGO3 CHRM1 CCNA2 HCAR3 TSC2 WNT11 IKBKG GPHA2 FGF23 PKIA LAMB3 IL2RA CCND1 CREB5 SPP1 RXRG MAP4K4 SLC8A3 GNG8 PRKAB1 PFKFB2 CAMKK2 YWHAE EZH2 FXYD2 PRKACG RAMP3 SSTR5 ADRB2 PHLPP1 FASLG GNGT2 SLC2A1 TUBAL3 OSMR CREB3L4 PDE4D ADCY6 AXIN2 PRKAB2 TNFRSF1A GRK3 GJB3 GRB2 AKT1S1 PRKCH TLR4 FGF2 CAMK2B ADRA1A CAMK2G RGS11 RAF1 PTK2 SUCNR1 MAP3K1 NGFR TLR2 RHOA ITGA7 RGS10 YWHAB TCL1B ARRB1 ABCC8 GRIN3A GDNF GRIN3B CHRM3 FGFR1 AMH TUBB1 ADRA1B LPAR6 GRIN2D IL2 ATP1B1 LAMA3 IFI27 TUBA1A SSTR2 RAC3 TUBB8 TUBA3D IRAK1 PPP2R3C EPO TNFRSF1B RAB2A PDGFA GYS2 NFKBIE RAB14 PPP2R3A GLP1R GNAQ FLT4 FADD PLCB1 PPP2R1B GJB4 PRKCE PRKAG1 FGFR4 BCL2L11 CACNA1E CRHR2 CD36 NFKBIA RGS20 VIPR2 VWF CAMK1 RGS3 GRIN2B BRD4 ADCY9 GJC1 SGK2 YWHAG MLXIPL CDKN1B IKBKB CPT1B GHSR CNGA3 PIK3CG CHAD ATP2B2 NTRK1 ABI2 RYR3 PPARG NPY1R ADORA1 HTR4 PTEN BUD31 DRD1 ITGA6 JAK2 ATF4 GNAI2 NPY TUBA8 AGTR1 NFKB2 TSC1 TUBB6 TCF7L1 FGF19 CREB1 CALM1 PDPK1 PDE3A GRIN2A HRAS GRK2 RELA ANGPT2 CPT1C BRCA1 FSHB PIK3CD TP53 APPL2 ARTN MCL1 CPT1A PKIG GHRL PIK3R5 PDGFD IGF1R EEF2 IL2RG ADCY5 RAB11A JUN GLI3 TSHB IL7 CAMK2A ACACB RXRB REL ATP1A4 NR5A2 LHB PPARGC1A GNG11 GYS1 GNB3 KYAT3 CAMK2D ITGB6 LAMB4 MAP3K7 GNG2 TUBA3E PDGFRB POPDC3 TBC1D1 CACNB3 FZD4 PDE4B LAMA4 KITLG LAMA1 CNGB3 PLD1 FZD5 ATP2A3 ARRB2 ITGB3 ERBB4 EPHA2 PPP3CA CHUK RELN BAD PRKAG2 MLYCD ITGB4 ADCY3 MAPK8 RGS9 HCN2 MAP2K2 NTF3 GRK6 ACOX1 ANXA6
Column: 41540_2025_619_MOESM2_ESM.xlsx-shortest_paths-input

Paper: PMC12738799
